Paper: PMC9515788
Gene lists read by software from the paper's tables and supplementary files (Rummagene). Names were converted to human gene symbols, whatever the organism studied; row order is not kept.

Column: Table_1.xlsx-Sheet1-Supplementary_Table_1_The_differentially_expressed_genes_in_our_mircrorray_Pterygium_vs_Conjunctiva
Caption: were upregulated, and 28 were downregulated; all the DEGs and details are listed in **Supplementary Table 1**  Click here for additional data file
Genes (40): FOS, OMD, TYRP1, HBEGF, HBA1, CCN1, NR4A2, OGN, MYH11, FOSB, AREG, SIK1, PTGS2, NR4A3, DCT, LTBP1, C7, NR4A1, PMEL, SFRP2, PRG4, DUSP5, RGS1, JUNB, BGN, BTG2, TFF1, POSTN, MUC7, SPP1, ATF3, EGR1, F2RL2, HBB, IGFBP3, SFRP4, HBA2, APOBEC3A_B, NUAK2, GPRC5A
